Paper: PMC7881619
Source: Rummagene, which extracts columns of genes from supplementary tables. Genes are given as human symbols even where the study used another organism, and not in the table's order.

Column: 12885_2021_7834_MOESM1_ESM.docx-0-gene
Caption: univariable Cox regression analysis and uncovered 29 genes that significantly correlated with OS (Table **S1**)  Additional file 1
Genes (25): KRT23 PROM2 RAMP1 ABCA10 RPL10 CHRDL1 ABCA9 TSPYL2 IL33 LYVE1 MMP10 TRPC4 MGP MMP7 FOXQ1 PRAP1 CXCL1 IDH2 SVIL CHMP4C SLC22A3 SOX9 MMP11 ABCA6 LDB3
